Paper: PMC8134466
Gene lists read by software from the paper's tables and supplementary files (Rummagene). Names were converted to human gene symbols, whatever the organism studied; row order is not kept.

Column: 41419_2021_3790_MOESM4_ESM.xlsx-Sheet-Gene_Symbol
Caption: the survival of MYCN-amplified NB cells17 through pathway analysis using the Molecular Signatures Database v7.**2**  Supplementary Table 2
Genes (27): PYCR1, PIAS1, HDAC2, RETREG1, ISL1, HAND2, ERC1, NOA1, ALK, IER3IP1, MDM2, CTSH, FAIM, PRKCA, MSH2, IGF1R, IRS2, ASCL1, PIM3, UBE2O, SOX11, MYCN, GATA3, LIG4, TFAP2B, LRP8, GPX4

Column: 41419_2021_3790_MOESM4_ESM.xlsx-Sheet-Gene_ID
Caption: the survival of MYCN-amplified NB cells17 through pathway analysis using the Molecular Signatures Database v7.**2**  Supplementary Table 2
Genes (26): GPX4, TFAP2B, GATA3, MSH2, MDM2, ERC1, FAIM, CTSH, IRS2, LRP8, NOA1, PIAS1, IGF1R, PRKCA, ASCL1, HAND2, MYCN, LIG4, UBE2O, HDAC2, SOX11, PYCR1, ALK, RETREG1, PIM3, ISL1

Column: 41419_2021_3790_MOESM3_ESM.xlsx-Sheet-Gene_Symbol
Caption: To study MYCN-dependent cellular processes in NB, we examined a collection of **1**  Supplementary Table 1
Genes (60): ACSL3, SLC1A5, FADS2, G6PD, FDFT1, NOX1, ACO1, PGD, HSPB1, PTGS2, CISD1, AKR1C1, IREB2, TFRC, CS, AKR1C3, AKR1C2, NFE2L2, CD44, PEBP1, CRYAB, ACSL4, EMC2, ALOX12, KEAP1, NQO1, HSBP1, GCLM, NCOA4, ALOX5, GLS2, LPCAT3, ATP5MC3, DPP4, STEAP3, HMOX1, NFS1, GCLC, CHAC1, SQLE, GSS, HMGCR, ZEB1, CBS, ACACA, RPL8, GPX4, TP53, MT1G, PHKG2, CARS1, ALOX15, SAT1, FTH1, AIFM2, GOT1, SLC7A11, ABCC1, FANCD2, ACSF2

Column: 41419_2021_3790_MOESM3_ESM.xlsx-Sheet-Gene_ID
Caption: To study MYCN-dependent cellular processes in NB, we examined a collection of **1**  Supplementary Table 1
Genes (58): ATP5MC3, GCLC, STEAP3, HSPB1, ZEB1, GOT1, NFS1, IREB2, SQLE, NOX1, GCLM, EMC2, ABCC1, NQO1, AKR1C2, ALOX5, CD44, SLC7A11, TFRC, PEBP1, ALOX12, ACSL3, AIFM2, AKR1C3, DPP4, ACO1, GPX4, ALOX15, MT1G, HSBP1, CBS, LPCAT3, FANCD2, FTH1, KEAP1, GLS2, ACSL4, HMOX1, TP53, FADS2, PGD, RPL8, HMGCR, CISD1, AKR1C1, CHAC1, CS, NFE2L2, SLC1A5, PTGS2, ACSF2, CRYAB, FDFT1, PHKG2, CARS1, G6PD, SAT1, GSS
